Paper: PMC5120489 (part 8 of 9)
Gene lists read by software from the paper's tables and supplementary files (Rummagene). Names were converted to human gene symbols, whatever the organism studied; row order is not kept.

Column: 12885_2016_2899_MOESM14_ESM.xlsx-CBS_Amp_Del-Unnamed_203
Genes (49): CDKN2AIP, HPF1, VEGFC, DCTD, TLR3, AADAT, SPCS3, CASP3, CENPU, SORBS2, HPGD, WWC2, ACSL1, GLRA3, CLCN3, NEIL3, CFAP97, NEK1, HELT, SLC25A4, GALNT17, PRIMPOL, AGA, TRAPPC11, IRF2, SNX25, SPATA4, GALNT7, UFSP2, ANKRD37, ADAM29, MFAP3L, CCDC110, ING2, GPM6A, WDR17, CEP44, SCRG1, RWDD4, LRP2BP, ENPP6, STOX2, PDLIM3, HAND2, CLDN22, HMGB2, SAP30, FBXO8, ASB5

Column: 12885_2016_2899_MOESM14_ESM.xlsx-CBS_Amp_Del-Unnamed_206
Genes (38): KIF2A, ERBIN, ADAMTS6, CWC27, NLN, RNF180, CARTPT, MAST4, SMN2, CCDC125, SLC30A5, SERF1A, SERF1B, HTR1A, BDP1, KGD4, OCLN, TAF9, GTF2H2, MCCC2, DIMT1, PIK3R1, CCNB1, CDK7, SGTB, SMN1, RGS7BP, NAIP, IPO11, PPWD1, SREK1IP1, SREK1, RAD17, MARVELD2, CD180, CENPK, CENPH, TRIM23

Column: 12885_2016_2899_MOESM14_ESM.xlsx-CBS_Amp_Del-Unnamed_207
Genes (11): CCDC125, SERF1A, MARVELD2, GTF2H2, SERF1B, NAIP, SMN1, OCLN, SMN2, RAD17, TAF9

Column: 12885_2016_2899_MOESM14_ESM.xlsx-CBS_Amp_Del-Unnamed_208
Genes (279): GFM2, RIOK2, FAM151B, IQGAP2, MEF2C, SREK1, HEXB, IRF1, MAST4, SMN1, FTMT, TBCA, TAF9, ZCCHC9, NDUFS4, NR2F1, VCAN, F2RL1, WDR36, UQCRQ, CSNK1G3, CCNB1, ITGA2, NDUFAF2, ST8SIA4, CSF2, CAST, MOCS2, TSSK1B, TICAM2, ZNF474, CDC42SE2, DDX4, HTR1A, CCNH, RNF180, ZNF608, PDE8B, SLC25A46, PELO, PDE4D, TMED7, BTF3, ISOC1, FAM81B, DHFR, MAN2A1, ANKRD34B, IL4, SREK1IP1, GZMK, RASA1, DMGDH, FNIP1, MTX3, SHROOM1, MCTP1, EPB41L4A, GZMA, DIMT1, SGTB, HSPB3, EDIL3, TNPO1, ARSB, HSD17B4, DHX29, MAP3K1, MRPS30, COX7C, ADGRV1, FGF10, TMEM171, GIN1, ACSL6, BDP1, CENPK, HCN1, MARVELD2, RAPGEF6, MCC, SLCO4C1, F2R, RAD50, IL3, PHAX, COMMD10, CDK7, GPR150, CTXN3, GTF2H2, DMXL1, MARCHF3, ARHGEF28, ADAMTS19, APC, XRCC4, RHOBTB3, CDC20B, HMGCR, POLR3G, SLC27A6, NUDT12, PTCD2, GDF9, SLC30A5, ESM1, NLN, SLC12A2, UTP15, CWC27, MIER3, GRAMD2B, ZFYVE16, TMEM174, SERINC5, OCLN, AGGF1, PCSK1, OTP, DTWD2, EMB, EFNA5, SEMA6A, S100Z, TMEM167A, CEP120, RAD17, KIF3A, ARSK, FER, SCAMP1, ATG10, LMNB1, MAP1B, SRFBP1, SMN2, PRR16, TENT2, CD180, ITGA1, ELL2, F2RL2, FSTL4, NSA2, CHSY3, GCNT4, SERF1A, ACTBL2, WDR41, CERT1, FST, ANKRA2, POU5F2, THBS4, GLRX, CRHBP, RGMB, ISL1, ERAP2, SNCAIP, LEAP2, MEGF10, JMY, MSH3, KIF2A, SNX2, PRRC1, CCDC125, CAMK4, SV2C, ALDH7A1, SLC22A5, ZCCHC10, CCDC112, SPATA9, STARD4, FBXL17, SERF1B, TMEM161B, FOXD1, TRIM36, AP3B1, MCCC2, KGD4, RPS23, PJA2, TSLP, ENC1, SRP19, GAPT, HSPA4, RGS7BP, LIX1, CKMT2, SLCO6A1, LOX, LNPEP, IL13, IL31RA, RASGRF2, ELOVL7, FEM1C, FCHO2, ATG12, SOWAHA, SNX18, SLC38A9, CMYA5, LYRM7, CHD1, GPBP1, ZNF366, PARP8, PPIP5K2, ACOT12, PLPP1, LYSMD3, LHFPL2, AFF4, SETD9, ERBIN, POC5, IL6ST, SKIC3, PGGT1B, ZBED3, HOMER1, CCNI2, NREP, BHMT2, MTREX, ADAMTS6, CETN3, KIAA0825, IL5, NAIP, KCNN2, PIK3R1, MACIR, SPZ1, ERCC8, ARB2A, CDO1, ERAP1, P4HA2, DCP2, PLK2, SNX24, PPWD1, PPIC, RFESD, PAM, TNFAIP8, AP3S1, SLC22A4, PDLIM4, BHMT, CENPH, DEPDC1B, FAM174A, NNT, RAB3C, ARL15, ANKRD55, TRIM23, CCNO, IPO11, MRPS27, FBN2, SLF1, HAPLN1, YTHDC2, HINT1, SSBP2, CARTPT, POLK, REEP5, ARRDC3

Column: 12885_2016_2899_MOESM14_ESM.xlsx-CBS_Amp_Del-Unnamed_210
Genes (16): SPOCK1, LECT2, IL9, KLHL3, TRPC7, TIFAB, PCBD2, SMAD5, PITX1, NEUROG1, CXCL14, HNRNPA0, TGFBI, DCANP1, MACROH2A1, CATSPER3

Column: 12885_2016_2899_MOESM14_ESM.xlsx-CBS_Amp_Del-Unnamed_211
Genes (16): NUDCD2, C1QTNF2, CCNJL, MAT2B, TTC1, GABRA6, FABP6, HMMR, GABRB2, SLU7, ATP10B, PWWP2A, CCNG1, PTTG1, GABRG2, GABRA1

Column: 12885_2016_2899_MOESM14_ESM.xlsx-CBS_Amp_Del-Unnamed_215
Genes (65): MTO1, DPPA5, SPACA1, UBE3D, TPBG, ORC3, HTR1E, BCKDHB, KHDC1, PNRC1, SRSF12, CYB5R4, FILIP1, IRAK1BP1, AKIRIN2, DOP1A, COX7A2, COL12A1, RARS2, TTK, SH3BGRL2, EEF1A1, IMPG1, DDX43, GABRR1, OGFRL1, SENP6, HTR1B, SNX14, CD109, PM20D2, KCNQ5, SYNCRIP, CNR1, CGAS, ZNF292, CDC50A, B3GAT2, RNGTT, ME1, LCA5, RIPPLY2, ELOVL4, HMGN3, RWDD2A, TENT5A, NT5E, MRAP2, CEP162, CGA, SMIM8, PGM3, PHIP, TBX18, CFAP206, MYO6, GJB7, KHDC3L, OOEP, SLC17A5, SNAP91, RIMS1, PRSS35, IBTK, SLC35A1

Column: 12885_2016_2899_MOESM14_ESM.xlsx-CBS_Amp_Del-Unnamed_218
Genes (115): SGK1, TXLNB, THEMIS, SMPDL3A, PEX7, TAAR6, ALDH8A1, SAMD3, HEBP2, STXBP5, PLN, SLC35F1, VNN2, LTV1, RNF146, NUS1, AIG1, TCF21, TAAR5, IFNGR1, RAB32, CCN2, SF3B5, FAM184A, ADGRG6, PKIB, HEY2, TPD52L1, FUCA2, VNN1, HINT3, MED23, SASH1, AHI1, ADGB, ENPP3, TNFAIP3, FABP7, SLC2A12, TAAR9, GJA1, SHPRH, CENPW, CITED2, MOXD1, MTFR2, IL20RA, PLAGL1, ASF1A, CEP85L, SLC18B1, IL22RA2, C6orf58, KIAA0408, SERINC1, GRM1, TAAR2, SLC35D3, OLIG3, BCLAF1, LAMA2, HSF2, MAP3K5, HIVEP2, AKAP7, NCOA7, TAAR8, MAP7, SAMD5, TAAR1, ECT2L, CLVS2, NMBR, UTRN, ABRACL, TBPL1, RSPO3, L3MBTL3, TMEM244, MCM9, TRMT11, ARG1, ARFGEF3, TRDN, TBC1D32, MAN1A1, REPS1, OR2A4, RNF217, ADAT2, EPM2A, NKAIN2, STX7, STX11, HDDC2, ENPP1, TMEM200A, PEX3, ARHGAP18, PDE7B, VTA1, HBS1L, PBOV1, MTCL3, CCDC28A, PHACTR2, EPB41L2, RPS12, EYA4, ECHDC1, FBXO30, HECA, PERP, PTPRK, MYB

Column: 12885_2016_2899_MOESM14_ESM.xlsx-CBS_Amp_Del-Unnamed_219
Genes (32): SERAC1, SLC22A2, FNDC1, ZDHHC14, WTAP, LPA, SLC22A3, SNX9, MRPL18, SOD2, C6orf118, AGPAT4, DYNLT1, ACAT2, TCP1, TAGAP, SYNJ2, SLC22A1, QKI, PRKN, MAP3K4, IGF2R, TULP4, GTF2H5, PNLDC1, TMEM181, RSPH3, PLG, SYTL3, MAS1, PACRG, EZR

Column: 12885_2016_2899_MOESM14_ESM.xlsx-CBS_Amp_Del-Unnamed_222
Genes (33): ETV1, POLR1F, CCZ1B, AGR3, AHR, COL28A1, ANKMY2, TMEM196, NXPH1, HDAC9, SNX13, PHF14, PRPS1L1, SOSTDC1, RSPH10B, SCIN, BZW2, GLCCI1, AGMO, FERD3L, ARL4A, COXFA4, DGKB, C1GALT1, TSPAN13, RPA3, MEOX2, TWIST1, ITGB8, TMEM106B, ICA1, THSD7A, AGR2

Column: 12885_2016_2899_MOESM14_ESM.xlsx-CBS_Amp_Del-Unnamed_224
Genes (11): LAT2, LIMK1, ELN, EIF4H, CLIP2, GTF2IRD1, TMEM270, METTL27, CLDN3, RFC2, CLDN4

Column: 12885_2016_2899_MOESM14_ESM.xlsx-CBS_Amp_Del-Unnamed_226
Genes (95): ALKBH4, IFT22, BAIAP2L1, ZNF394, PCOLCE, CNPY4, OR2AE1, CUX1, MUC17, ARPC1A, AP4M1, POLR2J2, ZAN, AZGP1, PILRA, ZKSCAN1, UFSP1, LMTK2, CLDN15, BHLHA15, ZNF3, MOSPD3, COL26A1, POLR2J3, PLOD3, ORC5, UPK3BL1, ZSCAN25, GPC2, LRCH4, ACTL6B, COPS6, FIS1, EPO, ATP5MF, ARPC1B, GNB2, ACHE, SLC12A9, BRI3, TRIM4, SRRT, CYP3A7, EPHB4, FBXL13, ZNHIT1, NAT16, ZKSCAN5, ORAI2, TFR2, PDAP1, MOGAT3, CYP3A43, ZCWPW1, VGF, POP7, PTCD1, AGFG2, PRKRIP1, ZNF655, LRRC17, SH2B2, MYL10, BUD31, ZNF789, TRIM56, LRWD1, MEPCE, FBXO24, TRAPPC14, MCM7, TRRAP, SERPINE1, GJC3, PILRB, RASA4, POLR2J, CYP3A4, PVRIG, TSC22D4, TAF6, TRIP6, AP1S1, GAL3ST4, CYP3A5, ZSCAN21, STAG3, TMEM130, ZBED8L, CPSF4, GIGYF1, SMURF1, NPTX2, NYAP1, PPP1R35

Column: 12885_2016_2899_MOESM14_ESM.xlsx-CBS_Amp_Del-Unnamed_230
Genes (57): EN2, ABCF2, XRCC2, NUB1, HTR5A, GALNTL5, AGAP3, ATP6V0E2, ABCB8, LMBR1, RHEB, GIMAP2, FASTK, LRRC61, CDK5, RARRES2, GIMAP1, TMEM176A, GALNT11, SHH, RNF32, DNAJB6, GIMAP4, NOM1, KCNH2, NOS3, ACTR3B, CNPY1, RBM33, GBX1, KMT2C, TMUB1, CRYGN, PAXIP1, REPIN1, TMEM176B, ASB10, GIMAP5, MNX1, PTPRN2, ESYT2, DYNC2I1, ZNF775, INSIG1, DPP6, GIMAP8, ATG9B, WDR86, UBE3C, GIMAP7, VIPR2, ASIC3, SMARCD3, NCAPG2, PRKAG2, SLC4A2, GIMAP6

Column: 12885_2016_2899_MOESM14_ESM.xlsx-CBS_Amp_Del-Unnamed_232
Genes (24): DEFB105B, DEFB104A, DEFA3, DEFB1, AGPAT5, XKR5, DEFB105A, DEFA6, DEFB106B, ANGPT2, MYOM2, DEFA4, DEFA5, CSMD1, SPAG11A, DEFB107B, DEFA1, MCPH1, SPAG11B, DEFB103A, DEFB104B, DEFB103B, DEFB106A, DEFB107A

Column: 12885_2016_2899_MOESM14_ESM.xlsx-CBS_Amp_Del-Unnamed_233
Genes (166): RP1L1, MICU3, PPP1R3B, EGR3, ZNF596, EBF2, SPAG11A, LPL, DEFA1, XKR5, PHYHIP, TNFRSF10D, FBXO16, CDCA2, PEBP4, XPO7, CCAR2, NEFL, SCARA3, CLDN23, TNFRSF10C, SLC7A2, SGCZ, ATP6V1B2, CLU, LONRF1, XKR6, KIF13B, PCM1, SLC39A14, KBTBD11, DUSP4, TRMT9B, CCDC25, MTUS1, ASAH1, ADRA1A, CNOT7, ADAM28, HR, NKX3-1, PRAG1, NEFM, DEFB104B, STMN4, DEFA3, GTF2E2, PRSS55, ELP3, SLC25A37, DLGAP2, DEFB106A, ENTPD4, FDFT1, SLC35G5, TDRP, MSR1, PIWIL2, ADAMDEC1, ZDHHC2, CSMD1, ADAM7, DEFB134, FAM167A, FZD3, C8orf58, NUDT18, MFHAS1, DOCK5, PPP2R2A, POLR3D, PTK2B, DEFB136, DEFA4, TUSC3, PNMA2, GFRA2, PDGFRL, BMP1, PBK, CTSB, DLC1, MTMR9, BNIP3L, STC1, CLN8, NAT1, DPYSL2, EXTL3, DEFB130A, GNRH1, DEFB104A, EPHX2, LEPROTL1, FBXO25, DEFB103A, ERI1, ESCO2, DEFB107B, BLK, CHMP7, ARHGEF10, INTS9, SH2D4A, DEFB107A, SARAF, TRIM35, DEFB106B, ANGPT2, DEFB103B, DEFB1, NEIL2, DEFB105A, NUGGC, GSR, TNKS, FAM86B1, AGPAT5, DEFA5, TNFRSF10B, NPM2, KCTD9, PDLIM2, RBPMS, GATA4, FGF20, PSD3, DEFB105B, LGI3, SFTPC, OR4F21, MSRA, HMBOX1, DMTN, CSGALNACT1, ERICH1, PINX1, TNFRSF10A, CHRNA2, C8orf74, MYOM2, RHOBTB2, SCARA5, SOX7, ZNF395, MTMR7, LZTS1, LOXL2, PNOC, FGL1, REEP4, SLC18A1, FGF17, SORBS3, DCTN6, USP17L2, DOK2, MCPH1, DEFA6, BIN3, SPAG11B, VPS37A, NAT2, PPP3CC, FHIP2B, INTS10

Column: 12885_2016_2899_MOESM14_ESM.xlsx-CBS_Amp_Del-Unnamed_236
Genes (47): PMP2, PAG1, MRPS28, OSGIN2, ZNF704, HEY1, ATP6V0D2, ZFAND1, MMP16, WWP1, CA13, TPD52, SLC10A5, HNF4G, CHMP4C, CNBD1, FABP9, E2F5, FABP4, CA1, STMN2, FABP5, RBIS, IMPA1, RALYL, SNX16, NBN, RMDN1, SLC7A13, CRISPLD1, ZBTB10, CA2, PEX2, CNGB3, CALB1, LRRCC1, DECR1, ZC2HC1A, IL7, RIPK2, PI15, PKIA, CPNE3, CA3, ZFHX4, DCAF4L2, PSKH2

Column: 12885_2016_2899_MOESM14_ESM.xlsx-CBS_Amp_Del-Unnamed_237
Genes (17): OXR1, EIF3E, ABRA, TRPS1, EMC2, NUDCD1, TMEM74, KCNV1, TRHR, ENY2, EBAG9, ZFPM2, RSPO2, PKHD1L1, SYBU, ANGPT1, CSMD3

Column: 12885_2016_2899_MOESM14_ESM.xlsx-CBS_Amp_Del-Unnamed_238
Genes (386): NIPAL2, TTPA, EPHX2, PNOC, SLA, NSD3, CA1, SFRP1, SNX31, OTUD6B, TEX15, CNGB3, BHLHE22, GGH, KCNB2, TMEM65, CEBPD, IKBKB, OSR2, PPP2CB, CPNE3, SLC7A13, SCARA3, HMBOX1, KLF10, COX6C, NDUFB9, BAALC, FBXO16, PXDNL, MRPL13, TMEM64, ESRP1, CIBAR1, GINS4, RUNX1T1, NCALD, DERL1, PENK, DNAAF11, RB1CC1, ZFAT, NKX6-3, AZIN1, RPS20, ZFAND1, IDO1, NPBWR1, FABP9, MYC, NRG1, POLR2K, ZHX1, PRKDC, SOX17, TRAPPC9, DSCC1, XKR9, RPL7, ZNF706, JPH1, OPRK1, NKAIN3, ZNF572, BPNT2, SLC26A7, FNTA, ZNF395, MAK16, MED30, TOX, PEX2, EIF3H, TTI2, STK3, LRRCC1, KLHL38, PLEKHF2, CA3, DKK4, FBXO32, ARFGEF1, ERICH5, GOT1L1, HNF4G, EIF4EBP1, POTEA, SLC10A5, PMP2, MCMDC2, SDR16C5, SYBU, DENND3, SBSPON, DNAJC5B, STAR, NUGGC, RBM12B, PTDSS1, DCSTAMP, CCDC25, E2F5, ANGPT1, OXR1, SNX16, CHRNA2, COPS5, COLEC10, TMEM67, RIPK2, CLU, PDP1, ESCO2, PLPP5, UBE2W, GTF2E2, ANXA13, KCNQ3, RNF170, INTS9, TG, COL22A1, NSMAF, ODF1, ALKAL1, TSPYL5, UNC5D, ADCY8, CSPP1, TGS1, ERLIN2, MATN2, STMN2, ELP3, SPAG1, NECAB1, DCAF13, LRATD2, FAM110B, BAG4, BRF2, TMEM68, ATP6V1C1, PRDM14, ASPH, UBXN8, SLCO5A1, HEY1, CHRAC1, ST3GAL1, INTS8, CFAP418, COL14A1, RAD21, LETM2, KCNV1, CLXN, DEPTOR, KCNK9, NDRG1, SACK1A, MYBL1, SPIDR, HOOK3, XKR4, RIDA, MTBP, CYP7A1, FER1L6, TYW2, LSM1, YWHAZ, CDH17, HTRA4, SDC2, POLB, RDH10, FBXO43, WASHC5, GSDMC, DCTN6, GRHL2, SNTG1, STAU2, RGS20, TRPA1, CHD7, RAB11FIP1, NCOA2, TNFRSF11B, RAB2A, FABP4, LEPROTL1, CYP7B1, ASAP1, ZMAT4, ADAM18, SLC25A32, RSPO2, ZNF704, CSMD3, CPA6, TMEM74, FZD6, HGSNAT, LRP12, IL7, ASH2L, RNF19A, GOLGA7, NSMCE2, AGO2, MTERF3, TCEA1, RAD54B, CHMP4C, ANKRD46, CHCHD7, LYN, ADGRA2, UQCRB, TRIB1, PDE7A, GSR, TRAM1, MTFR1, VDAC3, CLVS1, TAF2, PURG, ZBTB10, CTHRC1, KCNS2, PLEKHA2, FZD3, RPL30, CRH, PTK2, SLC30A8, WWP1, TATDN1, MAL2, PSKH2, RP1, ADRB3, DPYS, DUSP4, PKHD1L1, GDF6, SQLE, SCARA5, EMC2, NUDCD1, PAG1, ZHX2, ENY2, KCNU1, ANK1, CCN4, PKIA, TPD52, SNAI2, LAPTM4B, CHRNA6, TRIM55, GDAP1, ZFPM2, RMDN1, RBIS, CHRNB3, CALB1, DCAF4L2, PBK, EXTL3, YTHDF3, C8orf34, RNF139, CA13, MRPS28, POFUT3, OC90, EYA1, TRPS1, THAP1, EBAG9, SARAF, ZNF703, LYPLA1, MTSS1, ADAM32, SLC20A2, PLAG1, CPQ, RGS22, PPDPFL, FGFR1, RNF122, NDUFAF6, POP1, PHF20L1, MSC, SULF1, PTK2B, DUSP26, DDHD2, NTAQ1, VCPIP1, RRS1, TMEM71, UBR5, ZFHX4, EXT1, HAS2, TM2D2, SAMD12, PREX2, PLPBP, DECR1, MCM4, ADAM9, PCMTD1, IMPA1, ELOC, DPY19L4, TRHR, AP3M2, PABPC1, CA8, TP53INP1, NBN, SMIM19, ABRA, FAM91A1, ARMC1, ADAM2, PIP4P2, GEM, MOS, ZC2HC1A, ENPP2, UTP23, ST18, VIRMA, FAM135B, MTDH, WRN, LACTB2, OSGIN2, KAT6A, RBPMS, SDCBP, ADHFE1, PI15, KHDRBS3, UBE2V2, TERF1, PLAT, TCIM, RALYL, EIF3E, ATP6V1H, TMEM70, RRM2B, SNTB1, RIMS2, MRPL15, IDO2, CYRIB, SGK3, C8orf76, FABP5, ATP6V0D2, GPAT4, CRISPLD1, MMP16, TBC1D31, EFR3A, VPS13B, TACC1, ATAD2, CNBD1, LY96, VXN, KIF13B, CA2, CCNE2

Column: 12885_2016_2899_MOESM14_ESM.xlsx-CBS_Amp_Del-Unnamed_241
Genes (99): LURAP1L, IFNA1, ELAVL2, FREM1, SLC1A1, CCDC171, AK3, VLDLR, MPDZ, ZDHHC21, SNAPC3, SMARCA2, IFNA7, UHRF2, PLPP6, GLIS3, CDKN2A, IFNA5, ZNG1A, IFNB1, C9orf72, TEK, PLIN2, BRD10, EQTN, GLDC, DMRT2, IFT74, TUSC1, SPATA6L, MLLT3, IFNA21, FOCAD, TPD52L3, INSL6, KANK1, RLN2, BNC2, IFNA10, CAAP1, MTAP, HAUS6, NFIB, LINGO2, RANBP6, ACER2, IFNE, CD274, CER1, LRRC19, IFNA4, CDC37L1, DMAC1, PLAA, IFNA17, CNTLN, JAK2, DENND4C, DMRTA1, IFNA14, RIC1, IFNK, DMRT1, MLANA, KDM4C, INSL4, RCL1, PSIP1, DOCK8, RFX3, RRAGA, KLHL9, KCNV2, HACD4, PUM3, RLN1, IFNA13, WASHC1, IL33, RPS6, FOXD4, CDKN2B, PTPRD, IFNA16, ERMP1, IFNA8, ADAMTSL1, PLGRKT, IFNA2, PDCD1LG2, IFNA6, TTC39B, DMRT3, TYRP1, SAXO1, IFNW1, SH3GL2, MOB3B, SLC24A2

Column: 12885_2016_2899_MOESM14_ESM.xlsx-CBS_Amp_Del-Unnamed_245
Genes (224): TSTD2, CTNNAL1, ZNF462, ECM2, CEP78, TMEM38B, FXN, PPP3R2, OMD, NAA35, ALDH1A1, FOXE1, FRMD3, PTAR1, IPPK, PGAP4, ISCA1, OGN, HEMGN, PCSK5, BSPRY, OR13C5, CDC26, WDR31, NUTM2F, TMEM268, ACTL7A, MUSK, CFAP95, OR13C2, OR13C3, BAAT, RORB, NMRK1, SMC2, TAL2, ABCA1, ANXA1, TDRD7, NANS, HABP4, PALM2AKAP2, ZNF367, TRPM6, GALNT12, FKBP15, AOPEP, ECPAS, VPS13A, PHF2, ZNF169, EPB41L4B, XPA, GNA14, CTSV, ALAD, NIPSNAP3B, ERCC6L2, ZNF782, ROR2, ZNF189, TLE1, KLF4, HSDL2, PTCH1, SLC46A2, GRIN3A, CEMIP2, C9orf40, ANKS6, BICD2, FAM120A, OR13C8, POLE3, PTBP3, PTGR1, CENPP, C9orf85, CAVIN4, OR13D1, OR2K2, C9orf153, HSD17B3, FANCC, ZFP37, NXNL2, RMI1, ACTL7B, ANP32B, APBA1, SLC71A2, GABBR2, CARNMT1, HDHD3, NFIL3, GKAP1, TRMO, TEX10, ORM1, RNF183, SLC44A1, SLC31A2, SVEP1, NCBP1, TXN, S1PR3, FRRS1L, AGTPBP1, OR13C9, GNG10, SMC5, COL27A1, MAMDC2, KIF12, PTPDC1, C9orf152, FGD3, TLE4, GOLM1, OSTF1, SHC3, CDK20, SLC35D2, TMC1, PRXL2C, TMEFF1, CKS2, COL15A1, OR13C4, SPTLC1, TNFSF15, AMBP, TUT7, ERP44, CORO2A, ELP1, STX17, ATP6V1G1, KIF27, INIP, ZNF510, FAM120AOS, QNG1, NR4A3, DNAJC25, NIPSNAP3A, MRPL50, ZNF483, PTPN3, TMEM245, PRKACG, NUTM2G, TBC1D2, SEMA4D, SNX30, WNK2, RFK, FKTN, SUSD3, ALG2, FBP2, GNAQ, INVS, ZNF618, TMOD1, TJP2, GAS1, GCNT1, AUH, TRPM3, ASPN, SPIN1, RAD23B, KLF9, SUSD1, MSANTD3, RASEF, AKNA, SLC28A3, ENTREP1, GDA, KIAA1958, ORM2, SYK, RGS3, TXNDC8, IARS1, OR13F1, GADD45G, NTRK2, PSAT1, FSD1L, ZFAND5, PRPF4, CTSL, PRUNE2, TGFBR1, CDC14B, DAPK1, SLC31A1, CARD19, NOL8, SECISBP2, SHOC1, C9orf43, WHRN, TRIM14, HNRNPK, BARX1, UGCG, ABHD17B, RNF20, DIRAS2, SPATA31E1, SEC61B, ALDOB, NINJ1, UBQLN1, FBP1, IDNK, ZNF484, FOXB2, ABITRAM, CYLC2

Column: 12885_2016_2899_MOESM14_ESM.xlsx-CBS_Amp_Del-Unnamed_247
Genes (221): PTGES2, PHPT1, DOLPP1, MRPS2, TOR2A, PRRX2, EHMT1, SURF4, TUBB4B, FUT7, TOR1B, PHYHD1, TOR4A, RPL35, GLE1, AGPAT2, DPM2, ST6GALNAC6, OLFML2A, ZBTB34, VAV2, ASS1, LHX3, C9orf50, FBXW5, QRFP, ASB6, ZNF79, PKN3, CLIC3, QSOX2, ODF2, ZMYND19, NOTCH1, ADAMTSL2, RALGDS, CRAT, ABO, CCDC183, GOLGA1, SSNA1, INPP5E, MED22, FAM163B, NDOR1, NELFB, NCS1, FIBCD1, RALGPS1, LRRC26, SNAPC4, SET, TRUB2, PPP1R26, SOHLH1, ZER1, CARD9, UAP1L1, PTGES, SURF2, PLPP7, ZBTB43, PAXX, TPRN, PTGDS, TTF1, NRARP, COQ4, PIP5KL1, STXBP1, RNF208, HSPA5, ARPC5L, EXOSC2, WDR38, RAPGEF1, MAN1B1, REXO4, DOLK, NTMT1, MED27, NIBAN2, AK1, NSMF, LAMC3, PRRC2B, TMEM250, LCN9, BRD3, NR5A1, POMT1, CEL, PTPA, SEC16A, NPDC1, STKLD1, DIPK1B, LCN12, AIF1L, SLC2A8, C8G, RABEPK, EDF1, OBP2B, FCN2, SLC2A6, C9orf78, PRDM12, SPTAN1, PTRH1, ENDOG, MAMDC4, LCN10, PIERCE1, SH3GLB2, IER5L, MAPKAP1, GOLGA2, DNM1, ANAPC2, ABL1, SWI5, UCK1, GAPVD1, GARNL3, ABCA2, SPOUT1, LCN15, LCN8, PPP6C, OLFM1, OBP2A, KCNT1, CFAP157, DNLZ, RPL12, NOXA1, BARHL1, ENTPD2, PNPLA7, CACNA1B, GPSM1, PAEP, NACC2, LCN2, GRIN1, BBLN, NR6A1, LMX1B, FUBP3, FCN1, MIGA2, ENTPD8, TOR1A, SPACA9, ENTR1, CACFD1, GPR107, NAIF1, URM1, CIZ1, TSC1, ANGPTL2, CAMSAP1, NTNG2, TBC1D13, EEIG1, RXRA, SLC27A4, ST6GALNAC4, TMEM203, SURF6, SLC25A25, FPGS, ARRDC1, SURF1, DBH, PBX3, CERCAM, CDK9, SAPCD2, DPH7, MVB12B, RPL7A, AK8, SETX, GBGT1, KYAT1, DPP7, MRPL41, ENG, LCN6, SCAI, LCN1, WDR5, LRSAM1, ADAMTS13, GTF3C5, UBAC1, FNBP1, TRAF2, SARDH, SH2D3C, TTC16, DDX31, DYNC2I2, SLC34A3, FAM78A, NUP214, ZDHHC12, NUP188, LRRC8A, GTF3C4, COL5A1, RABL6, TMEM141, EGFL7, GFI1B, USP20, GLT6D1, PMPCA

Column: 12885_2016_2899_MOESM14_ESM.xlsx-CBS_Amp_Del-Unnamed_249
Genes (16): IPMK, ZWINT, PRKG1, FAM13C, UBE2D1, CISD1, TFAM, MBL2, CSTF2T, ANK3, SLC16A9, CCDC6, BICC1, DKK1, PCDH15, PHYHIPL

Column: 12885_2016_2899_MOESM14_ESM.xlsx-CBS_Amp_Del-Unnamed_250
Genes (12): HERC4, HNRNPH3, DNAJC12, CCAR1, SLC25A16, TET1, RUFY2, DNA2, SIRT1, STOX1, CTNNA3, LRRTM3

Column: 12885_2016_2899_MOESM14_ESM.xlsx-CBS_Amp_Del-Unnamed_253
Genes (123): WNT8B, HELLS, IFIT5, LGI1, CPN1, LIPK, CNNM1, NOC3L, FRAT1, ANKRD22, FRA10AC1, SCD, PLCE1, KIF20B, IFIT3, PI4K2A, KIF11, ARHGAP19, LIPF, TM9SF3, SEMA4G, ALDH18A1, IFIT1B, FRAT2, CYP2C9, PIK3AP1, PDE6C, ACTA2, CYP2C18, NDUFB8, CPEB3, CCNJ, SLIT1, CH25H, PDLIM1, SLC16A12, HIF1AN, CRTAC1, DNTT, CHUK, HPS1, PYROXD2, BTAF1, ABCC2, LOXL4, AVPI1, HTR7, SFRP5, PKD2L1, HOGA1, ACSM6, SFXN3, PGAM1, FAS, MORN4, SLC25A28, TLL2, PAX2, TCTN3, IFIT2, SORBS1, IDE, LCOR, ENTPD7, SLF2, R3HCC1L, TNKS2, SEC31B, CYP26C1, PCGF5, TBC1D12, COX15, ANKRD2, CYP26A1, C10orf62, PPP1R3C, FFAR4, OPALIN, HHEX, STAMBPL1, RRP12, ZNF518A, CEP55, EXOC6, ZDHHC16, CYP2C8, PANK1, BLNK, HPSE2, RBP4, GOT1, GOLGA7B, ENTPD1, LIPA, IFIT1, MMS19, NKX2-3, BLOC1S2, RPP30, CUTC, RNLS, CWF19L1, HECTD2, MYOF, UBTD1, DNMBP, KAZALD1, SLC35G1, ANKRD1, CC2D2B, LIPN, LZTS2, MRPL43, LIPJ, ZFYVE27, ERLIN1, TLX1, CYP2C19, FGFBP3, MARCHF5, PDZD7, EXOSC1, PTEN

Column: 12885_2016_2899_MOESM14_ESM.xlsx-CBS_Amp_Del-Unnamed_257
Genes (72): ZNF214, INS-IGF2, OR10A5, RPL27A, SCUBE2, CD81, DENND2B, ASCL3, PHLDA2, IRAG1, NLRP10, TAF10, OVCH2, TMEM41B, OLFML1, GALNT18, C11orf16, KCNQ1, SLC67A1, OR5P3, NLRP14, ZNF215, TMEM9B, TUB, ASCL2, ZNF143, EIF3F, TSPAN32, OR10A2, TH, LMO1, STK33, SWAP70, CTR9, PPFIBP2, CDKN1C, OR2AG2, INS, USP47, SBF2, CYB5R2, NAP1L4, OR5P2, IPO7, ADM, AKIP1, MRPL17, TRPM5, SYT9, OR2AG1, RBMXL2, OR6A2, RNF141, AMPD3, OR2D3, NRIP3, RIC3, DKK3, EIF4G2, OR10A4, OR10A3, OR2D2, LYVE1, TPP1, DCHS1, ILK, TSSC4, WEE1, RRP8, OR10A6, IGF2, DENND5A

Column: 12885_2016_2899_MOESM14_ESM.xlsx-CBS_Amp_Del-Unnamed_259
Genes (11): ANO3, MUC15, ANO5, NELL1, LUZP2, SLC5A12, FANCF, SVIP, GAS2, FIBIN, SLC17A6

Column: 12885_2016_2899_MOESM14_ESM.xlsx-CBS_Amp_Del-Unnamed_263
Genes (81): MRPL49, FAM89B, PLAAT3, SLC22A10, CDC42EP2, PPP1R14B, ATG2A, FAU, KCNK4, COX8A, DPF2, MEN1, SLC22A12, LTBP3, SPDYC, OVOL1, KAT5, PPP2R5B, CDCA5, NAA40, MACROD1, KCNK7, PLCB3, PLAAT4, PLAAT2, ZNRD2, SNX32, SYVN1, SLC22A11, FLRT1, EHD1, MARK2, ATL3, DNAJC4, RNASEH2C, GPR137, PCNX3, CCDC88B, TRMT112, SAC3D1, NUDT22, TM7SF2, SLC22A25, ESRRA, SLC25A45, FKBP2, TRPT1, GPHA2, ARL2, BAD, LGALS12, FERMT3, CDC42BPG, FRMD8, SLC22A9, RCOR2, MAP3K11, EHBP1L1, CAPN1, SF1, SIPA1, MAP4K2, PLAAT5, OTUB1, STIP1, RTN3, RASGRP2, BATF2, RPS6KA4, TIGD3, NAALADL1, PYGM, VEGFB, PRDX5, ZFPL1, NRXN2, ZNHIT2, RELA, SNX15, SCYL1, POLA2

Column: 12885_2016_2899_MOESM14_ESM.xlsx-CBS_Amp_Del-Unnamed_269; 12885_2016_2899_MOESM14_ESM.xlsx-CBS_Amp_Del-Unnamed_272
Genes (945): IKZF4, RND1, DDX11, ABCC9, HOXC6, LRRK2, RPL41, SDSL, PRKAG1, ARHGEF25, TAS2R14, ITGA5, KRAS, ATF7IP, VPS29, OR9K2, RACGAP1, METAP2, PYM1, MYG1, UBC, KLRC1, PPFIA2, LACRT, IGF1, HOXC4, B4GALNT1, COXFA4L2, HSD17B6, TAS2R43, WASHC4, MYL6B, CLIP1, SLC41A2, TRPV4, DBX2, ZNF26, ENO2, PPHLN1, SRGAP1, CREBL2, CHST11, OR6C68, ZCRB1, TM7SF3, ADAMTS20, SYCP3, TARBP2, PTPN6, ASCL4, SNRPF, AQP6, RASAL1, BTG1, ALKBH2, SHMT2, RFC5, BAZ2A, GRIN2B, KRT80, DPPA3, CLEC4A, TULP3, NR2C1, GLIPR1L2, TAS2R30, CEP83, ERBB3, SENP1, CKAP4, SOCS2, CPNE8, SLC38A4, IL31, TSFM, ITFG2, WNK1, ERP29, CCDC62, ESPL1, VEZT, PDE1B, DYNLL1, NUAK1, USP15, CLEC4E, NABP2, PA2G4, C12orf57, PGAM5, MCRS1, MARCHF9, SLCO1A2, TESPA1, TAS2R7, OR6C4, LUM, KRT82, PRB4, KRT83, OSBPL8, CHD4, HPD, NT5DC3, STYK1, CPSF6, KCNC2, GLI1, FICD, LALBA, GOLT1B, KRT1, PZP, DHX37, RHNO1, GXYLT1, OR6C2, CCDC60, CCDC59, TAS2R9, DCN, RPLP0, KRT85, GALNT9, FGFR1OP2, RNF10, PFDN5, ALDH2, KRT73, C12orf42, CLEC12A, ZNF84, ACVR1B, CEP290, HELB, PUS1, KANSL2, SLC15A4, ATG101, DGKA, RAB3IP, ERP27, CCDC77, PMEL, CACNA1C, CLEC4D, GALNT6, ARHGAP9, OR10A7, SSPN, IQSEC3, RAD52, BBS10, TMPRSS12, PSMD9, CD163L1, REP15, ACADS, NR1H4, GPR84, ANKRD33, NFYB, HIGD1C, FERRY3, PAWR, TUBA1A, NAV3, FAM222A, GTSF1, FAM234B, PHETA1, GNPTAB, CDKN1B, ETNK1, CDCA3, C1RL, TCTN1, YARS2, COPS7A, ANP32D, CAND1, TMBIM4, B4GALNT3, COX14, CPM, ZNF385A, PMCH, POLE, LMNTD1, NEUROD4, MRPL42, ACAD10, SLC6A15, SINHCAF, PARP11, DENR, GDF11, SART3, AMDHD1, CLEC4C, OR6C3, TPCN1, CACNB3, PDZRN4, TAS2R31, RESF1, MIP, SYT1, KRT78, LIMA1, TPI1, SLC4A8, TAS2R46, CDK4, E2F7, TRIAP1, APPL2, ASCL1, CCER1, NUP37, SLC2A3, BEST3, NOC4L, AAAS, MSI1, TMTC1, BRI3BP, DUSP16, RPS26, HOXC12, APOLD1, KDM2B, DIABLO, CACNA2D4, PTMS, KRT7, GRIP1, NCKAP5L, LRRC23, STAB2, TSPAN19, OLR1, SLCO1B3, FRS2, RNF34, MMP17, UBE3B, STAT2, ADIPOR2, LGR5, ABCD2, ATP23, SLC6A13, MTRFR, C3AR1, DPY19L2, MRPL51, BMAL2, DDIT3, KERA, DCTN2, MGP, ERC1, PXN, ARL6IP4, HECTD4, RDH16, ZFC3H1, RSRC2, H1-7, PRPH, PRIM1, KLRD1, KRT77, GLT8D2, GPD1, ORAI1, LEMD3, TBX5, RNF41, CCNT1, CLEC2B, DHH, GTF2H3, KRT84, DRC2, CSRP2, ARID2, PPP1CC, TBK1, GAS2L3, TAPBPL, LETMD1, CCND2, SFSWAP, LPAR5, ARF3, HOXC8, PRICKLE1, SELPLG, CMKLR1, GARIN6, BCDIN3D, CLEC1B, CD63, PRH1, ACACB, RASSF9, HSPB8, PPP1R1A, WNT10B, YBX3, RLIG1, SLCO1B1, SP7, ZDHHC17, ACVRL1, TRAFD1, GDF3, ART4, EMG1, PLXNC1, DNAH10, MFAP5, GLS2, ANKLE2, DDX51, CBX5, OVCH1, SCN8A, RASSF3, OR6C6, GNS, CD69, AICDA, C12orf43, TAS2R19, CLEC7A, DCP1B, TAFA2, NAP1L1, MAP3K12, IL22, ELK3, TMT1B, WSCD2, LYLDT1, EIF2B1, AACS, DYRK4, KCNA1, MYF5, CCDC63, NUDT4, DYRK2, FMNL3, FIGNL2, TPH2, TIMELESS, HRK, MYL2, TMEM119, C12orf56, LDHB, PIK3C2G, TAS2R42, SP1, INHBE, LRRC10, DIP2B, DTX1, SMARCD1, SLC35E3, YAF2, SPATS2, HCAR1, SRRM4, CYP27B1, RAP1B, AVIL, IKBIP, KCNA6, ATP2A2, GATC, UNC119B, BRAP, ANAPC7, ADGRD1, ESYT1, P3H3, MYF6, HDAC7, RDH5, MYL6, MON2, SDS, RAPGEF3, KRT72, NR4A1, ALX1, KRT2, FGF23, TEAD4, FGF6, RARG, RFLNA, THAP2, HEBP1, PTGES3, EEF1AKMT3, KCNA5, BICD1, SUOX, ANO4, RERG, GOLGA3, PXMP2, LTBR, IRAK3, KRT5, TIGAR, CLEC9A, TMBIM6, TMEM263, PAN2, YEATS4, OR6C75, GLT1D1, DTX3, PTPRR, OR6C1, COQ10A, KRT71, PIP4K2C, TCTN2, PPP1R12A, MRPS35, OR10AD1, NDUFA12, ANAPC5, ARL1, ATXN2, CD163, DRAM1, TROAP, GABARAPL1, SUDS3, TSPAN11, TMEM132B, ITGB7, SLC39A5, UBE2N, NAA25, IRAK4, AMN1, ZNF705A, AMHR2, BHLHE41, DAO, NAB2, RHOF, ZNF268, MGST1, MTERF2, LTA4H, PTPRO, CNPY2, VWF, KRR1, HOXC10, PRB1, PPFIBP1, CNTN1, SLC2A14, REDIC1, PRB2, FAM90A1, KRT74, SLC5A8, TUBA1C, WBP11, ACSM4, CS, SPX, ETV6, MMP19, IGFBP6, CLEC12B, ZBTB39, APAF1, ATP5MC2, NRIP2, TDG, FKBP4, B3GNT4, ZNF605, CTDSP2, MAGOHB, CABP1, ACKR5, USP30, PLA2G1B, ZNF740, GLIPR1L1, DRC10, SLC16A7, TESC, WNT5B, SLC17A8, KLRF1, RIMKLB, MLEC, ZNF664, SPRING1, WSB2, SRSF9, MANSC1, RECQL, PTPRB, METTL1, BCL2L14, PLEKHA5, FAM216A, PLEKHG7, IFFO1, PRDM4, DAZAP2, PDE3A, STRAP, SOAT2, KCNMB4, GSG1, NCOR2, HNF1A, VPS37B, HCFC2, ZC3H10, SMUG1, TSPAN9, LAG3, NEDD1, ATP6V0A2, CMAS, DNM1L, KLRK1, SPRYD4, WASHC3, STX2, OR6C65, OR6C74, DDX55, EIF4B, ACSS3, ETFRF1, BLOC1S1, TMTC3, POP5, IRAG2, CDK2, PPTC7, RERGL, IAPP, KSR2, HVCN1, IPO8, SNRNP35, TUBA1B, MMAB, SBNO1, LMO3, A2ML1, CLSTN3, SCARB1, DUSP6, KCNH3, FKBP11, DDN, SDR9C7, ANO6, ZC3H11D, EID3, UTP20, SPIC, NELL2, TNS2, RAB35, C12orf60, INHBC, M6PR, ANKRD52, PEBP1, TBC1D15, DDX54, TMEM106C, DNAJC14, SOX5, NECAP1, PTPN11, SPSB2, AQP5, ATP5F1B, RAN, SLC11A2, RHEBL1, GPRC5A, GLIPR1, SIRT4, CCDC38, TAS2R20, TXNRD1, ARPC3, PHC1, CDK17, LRP1, IFNG, ACTR6, TAS2R8, FOXM1, KIF21A, RAD51AP1, FAM186B, PHB2, BCAT1, CRY1, KCTD10, TMPO, KRT81, CRADD, CUX2, CD4, OGFOD2, CFAP251, HCAR2, SLC25A3, FAIM2, ATP2B1, HOXC11, TFCP2, NXPH4, PRR13, METTL25, CLEC2D, DDX47, TCP11L2, TRHDE, HNRNPA1, CCT2, TMEM120B, CFAP54, AEBP2, SLC61A1, OAS1, APOF, OASL, PYROXD1, SLC38A2, LYZ, KRT76, TBX3, TCHP, IL23A, AQP2, KLRC2, SPPL3, BORCS5, AKAP3, PHLDA1, CAPZA3, SMARCC2, WNT1, PCBP2, TMED2, C1QL4, PRPF40B, APOBEC1, KCNJ8, HAL, UNG, PWP1, A2M, NTN4, DEPDC4, AVPR1A, PUS7L, TMEM132D, PLEKHG6, TAOK3, IL26, DERA, RPH3A, CNOT2, RBM19, STAC3, COPZ1, PCED1B, EPYC, CAPS2, PRKAB1, ITGA7, ST8SIA1, AMIGO2, CELA1, HOXC5, ACRBP, CD9, TAMALIN, TSPAN8, SCNN1A, ANKS1B, NOPCHAP1, CAPRIN2, H4C16, SAXO6, ANKRD13A, CIT, KRT6B, H2AJ, OR10P1, INTS13, MYBPC1, ABTB3, NANOG, TAS2R13, KLRG1, ATF7, OAS2, MAPKAPK5, HOXC13, MED21, TMEM52B, PRMT8, TAS2R50, SLCO1C1, OR8S1, RNFT2, GNB3, RIMBP2, USP5, PTHLH, RBP5, CSAD, SSH1, SPRYD3, DNAI7, ALG10, TSPAN31, P2RX7, FGD6, KRT6A, LRTM2, CDK2AP1, KRT18, SVOP, POU6F1, POLR3B, WIF1, CCDC91, LRRIQ1, KRT6C, ZNF10, RAB21, STK38L, PRR4, LARP4, SCAF11, SARNP, KNTC1, ING4, NFE2, KITLG, PITPNM2, HMGA2, MBD6, STAT6, GPRC5D, ZNF140, CLEC6A, NOS1, CRACR2A, CAMKK2, ASB8, HSP90B1, KMT5A, PDE6H, KLRC3, RBMS2, EEA1, FBXO21, PAH, LIN7A, GPR19, LLPH, DCD, ARHGDIB, RILPL1, FZD10, MORN3, NINJ2, RAD9B, ASIC1, RFX4, MLF2, AGAP2, TAS2R10, KIF5A, COL2A1, PRH2, ORMDL2, CCDC92, FOXJ2, PFKM, TMEM116, BLTP3B, OS9, RXYLT1, GCN1, MDM2, VDR, LHX5, LRP6, FOXN4, NACA, GPR162, IFT81, FGD4, DDX23, NEMP1, MVK, MLXIP, PKP2, RPL6, BIN2, OAS3, GPN3, KRT4, KLHL42, ITPR2, EPS8, FBXL14, PIANP, MPHOSPH9, HCAR3, SYT10, PARPBP, PRB3, SLCO1B3-SLCO1B7, CD27, RIC8B, COX6A1, SLC2A13, ZNF641, CHFR, RPAP3, GYS2, GALNT8, PPM1H, NPFF, RASSF8, POC1B, VPS33A, ERGIC2, NTS, HIP1R, BICDL1, TMT1A, COQ5, KLRB1, MYO1H, CLEC1A, KRT3, ISCU, ZNF384, GAPDH, TWF1, TMTC2, PIWIL1, SCYL2, RILPL2, KRT75, USP44, XPOT, P2RX2, ANO2, TMCC3, LMBR1L, LRIG3, CALCOCO1, MGAT4C, KRT79, ADCY6, GUCY2C, C1S, OR6C70, EP400, SH2B3, P2RX4, TMEM117, LPCAT3, ZCCHC8, ABCB9, FAR2, VAMP1, ALDH1L2, NTF3, PEX5, R3HDM2, FBXW8, GIT2, C1R, KLRC4, NCAPD2, BCL7A, TNFRSF1A, HOXC9, MYO1A, C2CD5, TAC3, ATN1, CSRNP2, OR6C76, ALG10B, SLC6A12, MUCL1, FAABTP, ULK1, NCKAP1L, NUP107, RITA1, MSRB3, ATF1, KRT86, KRT8, PLCZ1, GLTP, GALNT4, LRRC43, SLC38A1, CORO1C, CERS5, NDUFA9, EMP1, CHPT1, RAB5B, MED13L, SLC8B1
